Gene lists read by software from the paper's tables and supplementary files (Rummagene). Names were converted to human gene symbols, whatever the organism studied; row order is not kept.

Genes (6): FHL3, XIAP, FHL1, FHL2, STX11, FHL5
Column: main.nxml--Disease
Caption: mutations responsible for pHLH in adults, such as PRF1, UNC13D, STXBP2, LYST, and others (**Table 1**)  Genetic classification of familial haemophagocytic lymphohistiocytosis, and the respective proteins and associated defectsUnknownPRF1UNC13DSTX11STXBP2LYSTRAB27AAP3B1SH2D1AXIAP

Genes (9): UNC13D, RAB27A, XIAP, STX11, PRF1, AP3B1, SH2D1A, STXBP2, LYST
Column: main.nxml--Gene

Paper: PMC8447538
